Source: Rummagene, which extracts columns of genes from supplementary tables. Genes are given as human symbols even where the study used another organism, and not in the table's order.

Genes (214): CALM1, PSMA4, PSMA6, EHD2, RPL12, ANXA6, KRT80, KRT78, HSP90AB1, PSMA3, PGM1, PKM, ACO2, KRT10, EEF1A1, KRT9, RPSA, GAPDH, VIM, YWHAB, CP, DSG1, HSP90AA1, ALDH2, SUB1, CAVIN2, MYL12B, RRBP1, H1-2, TLN1, HADH, KRT13, HSPB1, PPP2R2A, ITGA6, HNRNPA2B1, DNAJA2, CFL1, LAP3, FKBP1A, DSP, HSPG2, EPB41L2, GLUL, MYL6, CAPN2, MCCC1, KRT1, ABLIM1, HSPA9, FLG, FLG2, UBA52, SERPINB5, TKT, FASN, SERPINB12, CA3, KRT16, RPL13, PSMC2, MDH2, LAMC1, CAT, PC, CLTC, H1-5, KRT77, DPYSL2, DDX19A, FLNA, ACTN4, PDIA3, VCL, LGALS7, RAC1, TCOF1, LAMB2, IDE, POR, GSTP1, YWHAZ, PCCA, BHMT, HSP90B1, PKP1, ETFA, FABP4, ACTN1, ALDOA, FABP5, SRRM2, DSC1, LMNB1, EEF1G, SNCG, HSPE1, KRT5, SDHA, CAVIN3, MYH11, RPLP2, GPD1, TUBA1A, DNM2, CAPZA2, CCT4, EEF2, CCT8, KRT14, LMNA, SPTAN1, YWHAG, PRDX1, FN1, HNRNPA3, PDAP1, ALB, PEBP1, LDHB, PSMD11, KRT6B, ATP5F1B, P4HB, DES, PDIA4, EHD1, FBLN5, H2BC12, PLEC, PCBP1, TPI1, ACADS, SEPTIN2, CAVIN1, HSPD1, KPRP, IQGAP1, PRDX2, UBAP2L, VCP, RPL15, CKM, PSMA1, PGD, SKP1, HSPA5, LUC7L2, HNRNPU, OTUB1, HNRNPK, KRT4, PGAM1, ANXA2, PDHB, KRT6A, SERPINB3, ATP1A1, CNPY2, YWHAE, IDH1, CALML3, TUBB, GNB1, STRAP, PCCB, PA2G4, ALDOB, VDAC1, YBX1, GLUD1, SLC25A5, KRT6C, AHNAK, ALDH6A1, RPS21, YWHAQ, PHGDH, DCD, SELENBP1, HNRNPL, RPS3, G6PD, KRT17, ENO1, SPTBN1, PFN1, DKC1, MDH1, TPM2, EHD4, FHL1, CKB, LAMB1, KRT2, CAPNS1, ACLY, TLN2, KRT8, ACTB, CAP1, CPQ, ATP5F1A, MSN, ANXA1, JUP, MYH9, PRKAR2B, TPM1, HSPA8, HNRNPM, PLIN1, KRT75, CAPZB
Column: 41380_2025_3277_MOESM2_ESM.xlsx-Supplemental_Table_3-Supplemental_Table_3_FAM151B-DT_interacting_proteins_identified_by_ChIRP-MS

Genes (94): DNM2, HNRNPA2B1, PDIA4, TUBA1A, DES, PSMA3, CLTC, G6PD, TPM2, PRKAR2B, POR, RRBP1, HSP90AA1, PDAP1, ACTN1, HSPA9, FBLN5, LMNA, ALDOB, SPTBN1, ATP1A1, GLUD1, HSP90AB1, GPD1, EHD4, RPS3, PSMD11, LAMB2, MSN, FLNA, MYL6, EEF1G, EPB41L2, LAMB1, BHMT, FKBP1A, CCT4, YWHAG, RPLP2, SDHA, PHGDH, H1-5, HADH, TLN1, MYL12B, CP, AHNAK, SKP1, CAVIN1, FN1, HNRNPK, DNAJA2, CKM, DPYSL2, HSPA5, ANXA1, YWHAQ, LAMC1, CAT, IQGAP1, TLN2, SPTAN1, RPL12, ACLY, ACADS, CALM1, HSP90B1, H1-2, CFL1, CAP1, HNRNPA3, PLIN1, HSPB1, PSMA1, CAVIN2, RPS21, HSPA8, HNRNPM, CAPZB, ITGA6, MYH11, PSMC2, YWHAZ, EHD1, P4HB, SLC25A5, HSPG2, YBX1, FASN, VDAC1, TUBB, CAPZA2, UBA52, HNRNPL
Column: 41380_2025_3277_MOESM2_ESM.xlsx-Supplemental_Table_5-Unnamed_2

Genes (101): TCOF1, HADH, PSMA1, SDHA, HSPG2, YWHAG, ABLIM1, FLNA, PRKAR2B, HNRNPM, CAVIN2, MYL12B, CALM1, PSMD11, CAP1, PLIN1, UBA52, DNAJA2, MYL6, ANXA1, RPS21, CCT4, CKM, MSN, H1-5, SNCG, BHMT, HSP90AA1, EHD1, LDHB, HSP90B1, CP, RPL12, PDIA4, VDAC1, FN1, YBX1, ACLY, YWHAQ, LAMB1, RPLP2, RRBP1, LAMC1, ITGA6, ACADS, CAT, PSMC2, SPTBN1, SPTAN1, GLUD1, FASN, HNRNPA2B1, FKBP1A, CAVIN1, HSP90AB1, DNM2, EPB41L2, PHGDH, H1-2, HNRNPA3, HSPA5, MDH1, ACTN1, ATP1A1, IQGAP1, PDAP1, SLC25A5, SKP1, CFL1, EHD4, HNRNPK, CAPZA2, TLN2, RPS3, LMNA, P4HB, TUBB, EEF1G, TPM2, TUBA1A, FBLN5, CAPZB, HSPA8, GPD1, CPQ, POR, HNRNPL, HSPA9, ALDOB, CLTC, G6PD, DES, LAMB2, TLN1, YWHAZ, PSMA3, DPYSL2, AHNAK, HSPB1, MYH11, FHL1
Column: 41380_2025_3277_MOESM2_ESM.xlsx-Supplemental_Table_7-Supplemental_Table_7_Components_of_the_FAM151B-DT_interacome_n_101_are_differentially_expressed_in_MAPT_mutant_neurons; 41380_2025_3277_MOESM2_ESM.xlsx-Supplemental_Table_8-Supplemental_Table_8_Components_of_the_FAM151B-DT_interacome_n_101_are_differentially_expressed_in_tauopathy_brains

Genes (838): PSMA5, RPSA, MAT2B, SNRPF, GSTP1, ENO2, AP3B1, ACTN4, MSTO1, ERP29, CAVIN1, PTMA, ALMS1, BOLL, PEPD, PRDX5, SDK1, RPL32, PCCA, SARS1, SNX6, TALDO1, EIF5A, KIF26B, SRSF7, TAGLN2, AHCY, ITSN1, ACLY, EIF3J, CLTB, RPS3A, TUFM, CARD14, ILKAP, RAB11A, PSMA3, KIF7, RPL13, GPRIN3, ETF1, KIF27, CPQ, CFL1, RAB1B, KIF19, HSPD1, ATP5F1C, TRMT112, TMSB4X, TBC1D2, SNX2, LDHB, KRT5, SERPINB12, COL18A1, PRDX6, ANXA5, EIF3F, CKB, STX7, EHD1, DBT, TPM2, KRT77, HSDL2, TF, HADH, DCTN1, ATP6V1G1, MIEN1, TGM1, SNCG, MANF, CLIP2, BGN, MYO1A, RER1, MXRA5, HSPG2, SKP1, SRP72, RBBP4, VIM, SELENBP1, IDH1, CYB5A, DDB1, GDI2, CTBP1, RBM3, KPNB1, HDAC7, ALDH5A1, PSMB7, AQP1, PCBP1, GRB2, PRKAR2B, SEPTIN11, MAST2, DYNLL2, G6PD, PPP2R2A, PGD, SERPINB3, SLC2A9, NT5C1A, ALDOA, PDCD6IP, SH3GLB2, MAGEE1, KRT78, EEF1G, TUBB, PMP2, ATP2B2, JUP, LUM, YWHAZ, CORO1A, BLMH, IAH1, EHD2, AHSG, DLAT, CAVIN2, STRAP, HSP90B1, MAP7, SHROOM3, RAB10, GLRX3, PDAP1, KRT6C, FLNA, DES, RNPS1, LORICRIN, YWHAE, TPM3, SPECC1L, PGM1, CLIC4, DIDO1, SH3BGRL, NPR3, SNTB1, FN1, OAT, FABP4, NOL3, SPTBN1, CARHSP1, YBX3, BHMT, PDHB, UBA1, CDH13, FHL1, DKC1, TPPP3, SEC13, LGALS7, IDH3A, NDUFV2, HNRNPU, HNRNPUL2, P4HB, GNAI2, HBD, CANX, KRT74, CASP14, GSPT1, ACACA, CAPZA1, MACF1, H1-10, CALML5, ACTG2, NANS, COPA, ADGRV1, GORASP2, CRKL, CCDC121, PLXNB2, UFM1, EIF3I, PGM2, PPA1, PLS3, LMNB1, ANK2, MMRN2, H2BC12, COPB2, PLEC, RPS7, RPL36, RPS3, HSPA8, FGG, SLC25A1, SERPINA3, POR, MYL12B, MDH1, DPYSL2, SERAC1, FSIP2, LPL, HBA1, SEC61B, VPS26A, PC, PGAM1, NDRG1, EIF2S1, BAZ1B, SEC22B, CP, KRT17, PSME1, SDHB, ALB, ASPDH, ALDH1L1, PDIA4, H2AZ2, AP2B1, NPM1, DSC3, CSTA, TMC8, DYNLL1, CCT2, RAB7A, CAT, RPL23A, PCLO, SH3KBP1, OTUB1, SRSF1, ACO1, DSP, DCD, SNCA, PACSIN2, KRT16, CAPZB, CDSN, ACTN1, SFPQ, ARCN1, PRKACA, SF3B2, RPL12, PRDX2, GOLGA3, RAP1B, GPAT3, ACAT1, PSME2, TLN2, CAPRIN1, DDX39A, PPIB, PLP2, GPI, BRD4, PPP2R1A, ERO1A, EPRS1, UBE2L3, VCL, ELOC, DAD1, FMR1, PPP6R3, USP47, CLTA, CPT2, RPS6, KRT2, PDLIM5, RACK1, TCOF1, SUCLA2, OLA1, ANXA4, PSMD2, SUB1, FAH, CSE1L, DLD, PPIA, ATP5F1A, S100A10, H4C1, PTPN11, LUC7L2, RAC1, WDR1, ANXA3, RPL18A, NID1, CCDC137, SYNCRIP, KIF5B, CNPY4, OGDH, FKBP4, HDLBP, PITPNA, LAMC1, ANXA6, ARF3, KRT10, CHMP4B, PABPN1, FABP5, COL2A1, H3C1, ACSS2, HNRNPA2B1, COXFA4, OGN, RPL31, ZNF587B, GNAI1, LAIR1, MYH7B, RPL13A, RRAS, CAPN2, H2BC11, SPRR1B, GDA, DHX9, CTTN, NRP1, MAP7D2, EDF1, CAVIN3, PCCB, HSPB1, PCK1, SLC25A11, HNRNPL, PSMB3, DYNC1H1, COX6B1, CCT4, DNAJB2, EPS15, RUNDC3B, DDOST, CKM, FLOT2, PRDX1, SEC23B, FBN1, RHOC, ATP7B, TRIM28, PCP4, FKBP3, GSTA5, FSCN1, TUBB2B, FLNC, PAFAH1B1, PRPF40A, YWHAQ, EIF3H, HNRNPK, SMTN, INPP4A, CNN1, SND1, FEZF2, PLAA, HNRNPF, PCNP, IDE, CAP1, CBX1, ZFPM2, MYH11, MRC2, EYS, SARS2, HSP90AA1, RPL34, DPYSL3, CEP112, RAD23B, TRAP1, PKP1, RAN, MAPRE1, RSU1, USP5, SERPINH1, PDIA6, CNN3, MESD, PRELP, FANCI, PALLD, FUBP1, ERH, EEA1, CCT8, ACTR1B, COPB1, PSMB6, PAFAH1B2, RPL19, UBAP2L, KRT75, EXOSC4, GNB2, LYN, RBBP6, SRRM2, KRT6A, JPT2, NACA2, IDH3B, RPL7, CBX3, EEF1D, CAPNS1, SPTAN1, FBLN5, EHD4, VPS35, C1QBP, HSD17B10, MAPT, ST13, TPT1, AHNAK, ENO1, VKORC1, TSC22D1, ALAD, SEPTIN7, VAMP2, POTEE, PLK1, DYNC1I2, YWHAB, IQGAP1, RHPN2, CA3, TBCB, PPP1CB, NIBAN2, CUX1, LRP1, CAV1, TMEM258, LMNA, DSG1, GAPDHS, SRRM1, ADRM1, LUC7L3, PYGL, HRNR, CTNND1, TGM3, AMOTL2, SEC23A, RPS11, VDAC1, PLCH1, TPI1, ADH5, ATXN2L, NDUFS1, ACAT2, PGRMC2, ATP6V1E1, RBP1, ELAVL1, GC, PHGDH, GSTM2, DCTN6, YWHAG, EIF1AY, ACO2, SRSF3, PEBP1, HSD17B4, KMT5B, YWHAH, CCT7, GALNS, ALOX12B, MBNL2, MYL9, RPLP2, LMAN2, LAMA4, MVP, SCP2, EIF3L, ARF5, UBXN1, PSMA6, CAPZA2, AZGP1, AKR1A1, MYH9, ATP5F1B, CMPK1, HSPA1A, COL1A1, RRBP1, AIP, CLTC, PERP, GLRX, MSN, RPN2, ETFB, CALML3, CXXC5, PLCXD2, DSTN, PLD1, TUBA1A, DPY30, EIF2S3, GLUL, TNS1, GPD1, ERBIN, PSMC2, PTMS, KRT9, MFAP5, NUCB1, KIF22, TPM1, TLN1, RAB18, DSC1, PDIA3, KRT15, OR1D4, PGRMC1, STIP1, ZGRF1, DNAJC11, FASN, RPS4X, ATP5MK, ALDH7A1, SEPTIN2, PSMA1, KNTC1, TXN, DDX5, SREBF2, HSPA5, DPP3, FLG2, USP17L12, CALU, POLQ, ABHD12, ITGB2, CALR, KRT80, CD36, XDH, HNRNPA3, ABLIM1, TUBB4B, KRT13, DHX15, RAD23A, AARS1, RTN1, PA2G4, ATP6V1A, NACA, HSPA4, NEB, STOML2, EIF3E, TMPO, DNAJA2, MTARC2, PSMD13, GYG1, IMMT, EEF2, LCP1, AKR1B15, TAGLN, LSM3, PSMC3, RBX1, ABCB6, RAB6B, ILK, IDH2, STOM, SRSF2, HNRNPM, GSDMA, TINAGL1, CDA, CHTOP, GNMT, CTSD, DDX19A, CENPF, WARS1, SORBS1, DYNLRB2, SRPRB, GAPDH, PIN1, HSPE1, PRSS3, TTC28, FLG, ACTG1, PKM, RPS8, S100A8, UBE2V2, ARG1, CORO1B, RANBP1, SLC25A3, TMPRSS11B, FGB, S100A6, STAT5A, SDHA, S100A11, FKBP1A, ALDH6A1, ACSL1, VPS28, ATP1A1, FNBP1L, APMAP, PSMC5, H1-2, PRDX4, HMGB1, UBA52, HNRNPA1L2, TKT, ECHS1, AP1S1, NDUFV1, DCN, REXO2, RPL18, VPS29, MYL6, VCP, ARHGDIA, RBM39, PLIN1, HADHA, PLIN4, MDH2, TLR3, GATA6, TUBB2A, AP2M1, ACAA2, ETFA, UTRN, PTPRD, COX5B, NDUFA12, DST, KPRP, GOT2, RHOG, SERPINB8, APOC3, SLC9B2, CALM1, PARVA, STAC, TTLL5, CLIC1, H1-5, TXNL1, RPS21, HNRNPC, CHMP5, RPL11, HSP90AB1, EPS15L1, ANXA1, ACTR1A, NCCRP1, VPS53, LAMB2, TMSB10, BUB3, ALDH9A1, KRT4, PRP4K, ALDH2, SP6, LAMB1, ALYREF, NCAPH2, PSMA4, PHB1, LAMP1, TMED9, PFN1, CAPG, PRXL2A, PDGFRB, DARS1, PSMB5, EFHD2, HK2, PHB2, NUDCD2, CFI, CSRP1, ZCCHC17, CCDC81, MYO1C, VDAC2, SQOR, EIF2S2, GLRX5, S100A14, KRT1, EIF3M, MCCC1, RPS2, MAOB, PGK1, LAP3, YOD1, DNAH8, ATP6V1B2, CTNNB1, ABCD2, GLUD1, DDX39B, DMBT1, COL14A1, LIMS1, SRSF6, ACADM, SHISA6, KRT23, DNM2, EIF4H, GRM1, PTPA, EIF3D, RPL37A, GANAB, ITPA, MAB21L1, EPB41L2, ATL3, PYGB, CRK, HSPA9, UBE2NL, NNMT, ACADS, F13A1, ACTR3, PSMC6, DDX17, NEU2, GMFB, KRT8, CCDC7, ATP5F1D, UQCRC1, DDX60, EEF1A1, KRT14, FERMT2, RPN1, NPC2, ALDOB, SLC25A5, LASP1, HNRNPDL, A2M, SSBP1, COTL1, PSMD11, GNB1, SERPINB5, KRT6B, RPL15, TIPARP, ACTB, YBX1, UACA, WDFY4, RAB2A, RAB1A, ANXA2, ITGA6, EIF4A2, CNPY2, ARL6IP5, KRT18, RPL7A, RDX, HADHB, BAX, UBAC2, COPS6, GSN, DNAJB11, PGM5, PRDX3
Column: 41380_2025_3277_MOESM2_ESM.xlsx-Supplemental_Table_12-Supplemental_Table_12_FAM151B-DT_interacting_proteins_identified_by_ChIRP-MS_using_relaxed_criteria

Paper: PMC12602342
